Paper: PMC9460339
Gene lists read by software from the paper's tables and supplementary files (Rummagene). Names were converted to human gene symbols, whatever the organism studied; row order is not kept.

Column: polymers-14-03624.nxml--ID_Formulation
Caption: was plotted as a function of the holding temperature (Figure 4). The Tsol-gel measured (**Table 4**)  Tsol-gel range measured by viscometerF2F5F6F7F9F10F11F12F13F14
Genes (8): ATP5PF, F10, F11, F12, F2, F5, F7, F9
